Paper: PMC6938363
Source: Rummagene, which extracts columns of genes from supplementary tables. Genes are given as human symbols even where the study used another organism, and not in the table's order.

Column: pone.0226878.s009.xlsx-Sheet1-Uniprot_Gene_Name
Caption: Pathways was enriched and the term “immune system” was overrepresented (FDR p-value = 0.00251; **S8 Table**)  Genes belonging to the enriched term found in the overrepresentation analysis.PhyloFish gene ID, gene description, Uniprot protein and gene names, Uniprot Acession Number, False Discovery Rate (p-value), Regulation and log(2)FC of the genes represented in enriched function affected in the transcriptome of the eggs belonging to F7+ and F1 population.(XLSX)  Click here for additional data file
Genes (8): TNFRSF14, HLA-F, BTNL2, MR1, BTN1A1, IFI44L, VTCN1, BTN3A2
